Paper: PMC5368384
Source: Rummagene, which extracts columns of genes from supplementary tables. Genes are given as human symbols even where the study used another organism, and not in the table's order.

Column: JIR2017-8701042.nxml--Group
Caption: that wanted to be compared were obtained (n = 3 donors in analysis of **Table 2**)  PTP regulated during Th1 polarization. PTPs whose expression levels were regulated during Th1 polarization are shown. Changes in expression were determined as explained in materials and methods. Asterisks represent the result of the paired t-test of DCt values obtained from the comparison of naïve and Th1 cells in 3 donors. p < 0.1 (∗), p < 0.05 (∗∗), or p < 0.01 (∗∗∗). Absolute values in column 4 indicate the average change in the DCT, generated by subtracting the DCT value obtained for each condition (DCT_Th1 minus DCT_Naïve) in the 3 individual donors analysed, and obtaining the average. DUSP13 and DUSP21 were considered as repressed genes since their expressions were only detectable in naïve but not in Th1 cells. MTMR11 and CDC25C were considered as induced genes since their expression was detectable in Th1 but not in naïve cellsClassicalPTPN6 (SHP1)PTPN7 (HePTP)PTPN9 (PTP-MEG2)PTPN13 (PTP-BL)PTPN18 (PTP20)MKPs and Atypical DSPsDUSP7DUSP8DUSP13DUSP16STYXL1DUSP21DUSP22DUSP23MyotubularinsMTMR2MTMR11SSHs, CDC14s and PTEN DSPsSSH3TPTE2CDKN3Class III Cys-based PTPsCDC25BCDC25C
Genes (14): CDC25B DUSP22 STYXL1 DUSP7 CDC25C TPTE2 DUSP8 DUSP21 CDKN3 DUSP16 SSH3 DUSP23 MTMR2 MTMR11
